Source: Rummagene, which extracts columns of genes from supplementary tables. Genes are given as human symbols even where the study used another organism, and not in the table's order.

Genes (7): RNF175, TLR10, TLR2, TLR3, TLR4, TLR6, TLR7
Column: fgene-06-00278.nxml--Gene
Caption: < 10%, extent ≥ 10%, active, and stable vitiligo analyses are presented in Table **2**  Results of allelic association analysisTLR10TLR6TLR2RNF175TLR3TLR4TLR7

Paper: PMC4563240
